Paper: PMC12234433
Source: Rummagene, which extracts columns of genes from supplementary tables. Genes are given as human symbols even where the study used another organism, and not in the table's order.

Column: iai.00506-24.nxml-TABLE_1-Receptor
Genes (10): CD209, CD36, CXCL16, GBP1, MRC1, MSR1, NLRP3, NLRP7, TLR2, TLR4
